Paper: PMC10236461
Gene lists read by software from the paper's tables and supplementary files (Rummagene). Names were converted to human gene symbols, whatever the organism studied; row order is not kept.

Column: mmc6.docx-0-AMFR
Genes (21): AR, ATM, ATR, AURKA, BARD1, BLM, BRCA1, BRCA2, BRIP1, CDH1, CDK12, CHEK1, CHEK2, CYLD, CYP17A1, EPCAM, ERCC2, ERCC3, ERCC4, ERCC5, ESR1

Column: mmc6.docx-0-FAM175A
Genes (21): FANCA, FANCC, FANCD2, FANCL, FOXA1, GEN1, HDAC2, HOXB13, HSD3B1, IDH1, MDC1, MLH1, MLH3, MRE11, MSH2, MSH6, MUTYH, MYCN, NBN, NCOR1, NCOR2

Column: mmc6.docx-0-PALB2
Genes (21): PARP1, PIK3CA, PMS1, PMS2, POLD1, POLE, PPP2R2A, PTEN, RAD50, RAD51, RAD51B, RAD51C, RAD51D, RAD54L, RB1, RECQL4, SPOP, STK11, TP53, XRCC4, ZBTB16
